Source: Rummagene, which extracts columns of genes from supplementary tables. Genes are given as human symbols even where the study used another organism, and not in the table's order.

Genes (60): ALDH3A2 ANGPTL4 ARL6IP6 ARSK BCAT1 BTG1 CABLES1 CDK2 CGAS CTPS1 DHFR DIAPH3 DIO2 DNAAF4 E2F8 EXOSC2 FAM161A FANCB FBXO5 FLOT2 HNRNPUL2 ITGB5 MAF MCM10 MCM4 MEDAG NAP1L1 NASP NSD2 NUBP1 NUP205 PDIA3 PRR11 RBBP8 RFC4 RHOU RMI1 RNASEH2A RRM1 RTKN2 SH3YL1 SLBP SLC11A2 SMAD1 SMARCC1 SOX5 TCF19 TFRC TIGAR TIPIN TKT TMPO TNFRSF10C TRIM22 UHRF1 XPC ZC3HAV1L ZMAT3 ZNF667 ZWINT
Column: oncotarget-08-11460-s002.xlsx-Tabelle1-Gene

Paper: PMC5355278
